Gene lists read by software from the paper's tables and supplementary files (Rummagene). Names were converted to human gene symbols, whatever the organism studied; row order is not kept.

Genes (9): ALK, BRAF, EGFR, ERBB2, KRAS, MET, NRG1, RET, ROS1
Column: oyae028_suppl_supplementary_materials.pdf-10-Unnamed_0; oyae028_suppl_supplementary_materials.pdf-14-Unnamed_0

Genes (8): ALK, BRAF, ERBB2, KRAS, MET, NRG1, RET, ROS1
Column: oyae028_suppl_supplementary_materials.pdf-14-Unnamed_3

Genes (13): BCR, CD74, ETV4, ETV5, ETV6, EWSR1, EZR, MYB, NUTM1, RSPO2, SDC4, SLC34A2, TMPRSS2
Column: oyae028_suppl_supplementary_materials.pdf-17-Unnamed_0

Genes (132): ABCG5, ACTN4, AGAP1, ANKFN1, ATIC, AZI2, BABAM2, BCL11A, CAD, CAMKMT, CAPN14, CARD19, CARMIL1, CCDC88A, CD4, CDC42BPA, CDC42BPB, CIMIP6, CLASP1, CLEC4F, CLIP2, CLIP4, CLTC, CREBBP, CTBP1, CYP51A1, DCTN1, DES, DIAPH2, DOK7, DTNB, ECRG4, EHBP1, EML4, EPAS1, EPHA2, ERC1, ETV6, FBLN2, FIS1, GALM, GALNT14, GARNL3, GCC2, GCKR, GMCL1, GNAS, GPHN, GRIP1, GTF2IRD1, HADHA, HIP1, HJURP, HMBOX1, HOMEZ, IGFBP5, ITSN2, KANK1, KCNG3, KIAA1217, KIF13A, KIF5B, KIF5C, KLC1, KLC4, LCLAT1, LRP1B, LRRFIP1, LRRFIP2, LTBP1, MAD1L1, MAP3K9, MAP4K3, MEMO1, MFSD1, MLPH, MPRIP, MTA3, MTIF2, MYO5C, MYOM3, MYT1L, NF1, NINJ2, NLRC4, NPAT, NPM1, NRXN1, PALM, PCM1, PDE8B, PICALM, PLEC, PPFIBP1, PPP1CB, PPP1R21, PRKAR1A, PRKAR1B, QKI, RANBP2, RBBP8, REL, SCYL3, SH3RF3, SKAP1, SLC25A13, SLC30A6, SLC9D1, SLMAP, SPAG16, SPECC1L, SPTBN1, SQSTM1, SRSF7, STRN, SUCLG1, SULF1, TFG, TG, TMEM178A, TPM1, TPM3, TRAPPC12, TRIM24, TTC28, UBE2L3, UBE3B, UTRN, VASP, VPS53, ZBTB45, ZNF446
Column: oyae028_suppl_supplementary_tables_s5.xlsx-ALK-PARTNER

Genes (61): ADARB1, ARHGAP24, ATIC, AUTS2, BABAM2, BIRC6, BMP1, CACNA1C, CAD, CAPN1, CCDC88A, CLIP4, CLTC, COL3A1, CTSE, DCTN1, DNAH6, EML4, ERC1, FAM107B, FAT1, FHL2, GALNT14, GALNT3, GCC2, H6PD, HADHA, HIP1, HOOK3, HPGD, IGFBP5, IKBKG, KANK1, KCND3, KCNQ3, KIF5B, LPIN1, LRP1B, LRRFIP1, MAD1L1, MLPH, MTA3, NRP2, PLEKHH2, PLG, PPP1CB, PPP1R21, RANBP2, SCAPER, SLC8A1, SPDYA, SPTBN1, SQSTM1, STRN, TOGARAM2, TPM3, TTC27, VCL, WDR43, YPEL5, ZEB2
Column: oyae028_suppl_supplementary_tables_s5.xlsx-ALK-PARTNER_1

Genes (278): ABLIM1, ACACA, ACSL3, ACTN1, ADCK2, ADCY3, AFAP1L2, AGAP1, AGAP3, AGGF1, AGK, AKAP9, ALCAM, ANK3, ANO10, AP1AR, AP3B1, APC, ARFGAP3, ARHGEF7, ARMC10, ATAD1, ATF2, ATF7IP, ATP2C1, ATP6V0A4, ATRN, ATXN2, BCAP29, BCAS1, BCL2L11, BICD2, BMPR1A, BRWD1, C1orf21, CAST, CCDC186, CCDC6, CCDC85C, CCM2, CCNY, CDC42BPA, CDC42BPB, CDC42SE2, CDCA7L, CDK5RAP2, CEP55, CEP68, CEP89, CERT1, CHCHD3, CHN2, CLCN6, CLINT1, CLIP1, CLIP2, CNTLN, CNTNAP2, COBL, COBLL1, COG5, CREB3L2, CSNK1A1, CTNNA3, CTTNBP2, CUL1, CUX1, DAAM1, DENND11, DENND2A, DGKI, DHX36, DHX9, DIP2C, DLG1, DOCK4, DOCK5, DPP6, DPYD, DPYSL3, DST, DTD1, EGFR, EIF1AX, EIF2AK4, EML4, EPHA1, EPS15L1, ERC1, ESYT2, ETFB, EXOC4, EYS, FAM131B, FARP1, FMN1, FRY, GAB2, GCC1, GIGYF1, GIPC2, GIT2, GKAP1, GLCCI1, GMDS, GNAI1, GNAI2, GOLGB1, GORASP2, GPHN, GPR155, GRHL2, GRM5, GTF2I, GTF2IRD1, HAPSTR1, HIP1, HIPK2, HM13, HNRNPA2B1, IMMP2L, IMPDH1, INPP4B, INSIG1, ITSN1, JMJD1C, KANK4, KAZN, KDM7A, KHDRBS2, KIAA1217, KIAA1549, KLHL12, KLHL7, KMT2E, KRT5, LAMB4, LMO7, LMTK2, LRBA, LUC7L2, MACF1, MAD1L1, MAGI2, MAP3K9, MAP7, MBNL1, MBNL2, MCC, MINDY4, MKRN1, MSI1, MSMB, MTDH, MTPN, MTSS1, MTSS2, MYCBP2, MYO5A, NDRG1, NDUFB2, NFIA, NFIC, NOAZFP, NPHP3, NPM1, NRF1, NTMT2, NUDCD3, OPHN1, OSBPL3, PAK2, PAPSS1, PARK7, PARP12, PCBP2, PCM1, PDAP1, PDE4B, PHIP, PIBF1, PID1, PJA2, PLEKHA5, PLEKHA8, PLXNA4, PMP22, PODXL, POR, PPFIBP1, PPIL4, PPP3CA, PRIM2, PRKACA, PRKAR1B, PRKAR2A, PRKAR2B, PRKD1, PRRC1, PSMD12, PTPRD, PXK, RAB3GAP2, RABEP1, RBM33, RBMS1, REL, RELCH, RHEB, RILPL2, RNF11, RNF130, RPS25, RRBP1, SASS6, SCP2, SDCCAG8, SDK1, SECISBP2L, SKAP2, SLC39A11, SLC44A1, SLMAP, SND1, SNTG2, SORBS1, SORBS2, SOX5, SPECC1L, SPOCK1, SPRYD7, SPTBN1, SRGAP3, SRSF3, STARD3NL, STIM1, STMP1, STXBP5, TAX1BP1, TC2N, TMEM178B, TMEM87A, TMEM9, TMPRSS2, TNS1, TNS3, TOMM70, TRA2A, TRAK1, TRAPPC12, TRIM24, TRIM33, TRIM4, TRIM44, TRIM45, TRIO, TRIP11, TTC28, TUT7, UACA, UBE2D3, UBN2, UBR4, UBTD2, UTRN, VPS50, WDR91, XRCC6, YWHAZ, ZBTB40, ZC3HAV1, ZCCHC2, ZKSCAN5, ZNF207, ZNF394, ZNF777, ZNF800, ZSCAN21
Column: oyae028_suppl_supplementary_tables_s5.xlsx-BRAF-PARTNER

Genes (88): AGAP3, AGK, AKAP9, ARMC10, ATAD2, ATRN, BAIAP2L1, BCAS1, CALCR, CAPRIN1, CLEC2L, CLIP2, COP1, CTNNAL1, CUL1, CUX1, DENND2A, DLG1, DNAJC10, DOCK9, EEA1, EGFR, ELP1, EML4, EPB41L2, ESYT2, FAM131B, FGFR1, GIPC2, GIT2, GLCCI1, GLI2, GNAI1, GTF2I, GTF2IRD1, HIPK2, KAZN, KCNQ5, KCTD5, KIAA1549, LMTK2, LPCAT1, MACF1, MAGEA12, MAP4K5, MKRN1, MRPS33, MSI1, MTCH2, NDUFB2, NFIA, OSBPL9, PJA2, POR, PRIM2, PRKAR2B, PRSS3, PTPRN2, PTPRZ1, QKI, RALA, RALGAPA1, RNF11, RNF130, RRBP1, SEPTIN7, SLC13A4, SLC37A3, SLC39A8, SLC45A3, SND1, SNX30, SOX6, STAT3, TAX1BP1, TBC1D2B, TBXAS1, TMEM106B, TMEM178B, TRIM24, TRIM33, TRIM4, TRIM44, VPS50, WDR91, ZBTB16, ZC3HAV1, ZFAT
Column: oyae028_suppl_supplementary_tables_s5.xlsx-BRAF-PARTNER_1

Genes (348): A1CF, ABI1, ABLIM1, ABRAXAS2, ACLY, ACOT13, ADGRD2, AFF1, AFF2, AFF4, AHCYL1, AHCYL2, AIFM1, AKAP7, AKAP9, ALCAM, ALDH18A1, ALDH1L1, AMBRA1, AMOT, ANK3, ANKRD24, ANKS1B, APIP, ARHGAP22, ARHGAP24, ARID5B, ARIH1, ATAD2, ATE1, ATF2, ATF7, ATRNL1, AUTS2, AXDND1, BAG3, BAIAP2, BAIAP2L1, BCAS1, BEND3, BFSP2, BICC1, BICD1, BICD2, BNIP2, BTBD16, BTRC, BZW2, C1orf50, CAMK2G, CAP2, CAPRIN1, CARD10, CBX3, CBY1, CC2D2A, CCAR1, CCAR2, CCDC102A, CCDC158, CCDC170, CCDC18, CCDC186, CCDC3, CCDC6, CCDC73, CCDC88C, CCHCR1, CCSER2, CD2AP, CDC42BPA, CDH23, CDK5RAP2, CDYL, CELF2, CEP112, CEP135, CEP162, CEP85, CEP85L, CFAP57, CFAP58, CGNL1, CIP2A, CIT, CLIP1, CLMN, CLOCK, CMTR2, COBLL1, COL16A1, CPSF7, CREB5, CREM, CROCC, CRYL1, CTNNA2, CTNNA3, CTTNBP2, CTTNBP2NL, CUBN, DAAM2, DACH2, DBP, DCDC2, DDX21, DDX50, DEUP1, DHX9, DIAPH3, DNAJC12, DNMT3A, DPYSL2, DSP, DST, DZANK1, DZIP1, EBF3, EEA1, EIF2AK4, EIF3A, EPRS1, ERBB3, ERC1, ETV6, EVI5, EZH2, FAM184B, FFAR4, FHAD1, FILIP1, FLACC1, FLNB, FNDC3A, FOXP1, FRK, GAB1, GAB2, GFRA1, GKAP1, GMNN, GOLGA3, GOPC, GPHN, GPX3, GRHL2, GRSF1, HDAC8, HECW1, HIP1, HNRNPK, HNRNPM, HOOK1, HSP90B1, HSPA12A, HTRA1, IDE, IFI35, INA, INPP5A, INSC, IQGAP2, ITIH2, KCNH1, KCNH7, KCTD1, KHDRBS1, KIAA1217, KIDINS220, KIF14, KIF5A, KIF5C, KIF7, KLHL29, KPNA1, KRT20, KRT4, KRT7, KRT78, L3MBTL3, LAMC1, LARP6, LGSN, LIPJ, LRBA, LRRFIP2, LUZP4, LZTS2, MACF1, MAGI3, MAPKAPK3, MAPRE2, MATR3, MBIP, MCC, MCU, MECOM, MGMT, MLIP, MOB2, MORC4, MTMR3, MYH15, MYH9, MYLK, NARS1, NBEA, NEK1, NOL4, NR2C2, NRAP, NRBF2, NSMCE4A, OFD1, OGA, OPTN, PAH, PAPPA2, PAWR, PDE3A, PDE3B, PDE4DIP, PDZRN3, PDZRN4, PELP1, PHGDH, PHLDB2, PKD2L1, PKP4, PLEC, PMFBP1, POC1A, POC1B, POF1B, POLDIP3, POU6F2, PPFIBP1, PPHLN1, PPM1G, PPP1R21, PRDM16, PRDX3, PRRC1, PSPC1, PTBP3, PTEN, RAB11FIP2, RABGAP1L, RAD51, RAI14, RASAL2, RASGEF1B, RASGRF1, RBFOX1, RBFOX2, RBM20, RCHY1, REP15, RFX3, RIT2, RNF13, RNF41, RPAP3, RRM2B, RUNX1T1, SAFB, SCLT1, SDCBP, SEC23IP, SEPTIN10, SH3GLB1, SH3KBP1, SHROOM3, SHTN1, SKI, SLC28A3, SLMAP, SNRNP200, SNX1, SORBS1, SORBS2, SORCS3, SPECC1, SPICE1, SPMIP7, SRCIN1, STAT4, STK26, STK4, SYCP1, SYNPO2, TACC1, TACC2, TASOR2, TAX1BP1, TBC1D1, TBC1D4, TCERG1L, TFCP2, THAP10, TLK1, TLN2, TMF1, TMIGD1, TMPO, TNIP1, TNIP3, TNS3, TP73, TPM1, TPM4, TRA2B, TRAF6, TRAK2, TRIM54, TRIM55, TRIM8, TRIP11, TSC22D1, TSC22D4, TTC28, TXLNA, TXLNB, TXLNG, UACA, UBE2K, UBLCP1, UPF2, USO1, USP12, USP33, UTRN, VAV2, VCF1, VCF2, VCL, VWA8, WAC, WDHD1, XPNPEP1, ZFHX3, ZMYM4, ZMYM6, ZMYND8, ZNF281, ZNF318, ZNF608, ZNF839
Column: oyae028_suppl_supplementary_tables_s5.xlsx-FGFR2-PARTNER

Genes (93): ABLIM1, ADAM12, ADAM9, AFF3, AHCYL1, AMOT, ATAD1, ATE1, BAIAP2L1, BET1, BICC1, BICD1, BNIP2, BTBD16, CASP7, CBY2, CCDC186, CCDC6, CCDC73, CCSER2, CDH3, CENPE, CEP128, CEP131, CNTN3, CTNNA2, CTNNA3, CUL3, DSP, ERP44, FNBP1L, FNDC3A, FOXP1, GFRA1, GOLM1, GRID1, GSTO2, HSPA12A, INA, KCNH7, KCNH8, KIAA1217, KIF14, KLHL29, L3MBTL3, LAMC1, MBIP, MTCL2, MYLK, NOL4, NPM1, NRBF2, OIP5, OPTN, PAH, PALLD, PAPPA2, PDZD2, PKP4, PLXNA2, POC1B, POF1B, PPP1R21, PRDX3, PTPRF, RAPGEF5, RASAL2, RBFOX2, RUNX1T1, SEPTIN10, SH3GLB1, SHTN1, SKI, SLMAP, SORBS1, SRRT, ST8SIA6, STAT4, TACC2, TBC1D4, TBC1D5, TDRD1, TFEC, TP63, TRIM8, TTC28, USO1, VCL, VMP1, VTI1A, WAC, ZFAT, ZMYM4
Column: oyae028_suppl_supplementary_tables_s5.xlsx-FGFR2-PARTNER_1

Genes (58): ABLIM2, ACACA, ADD1, AFF4, AHCYL1, AKAP8L, AMBRA1, ATF7, BEND6, CBS, CCDC149, CDYL2, CEP250, CLIP2, CLOCK, COG4, COL17A1, DCTN2, DMPK, DNMT3A, FAM184B, FAM53A, FBF1, FLNA, FRYL, GAB3, HMGN2, JAKMIP1, KCNIP4, KIF1B, LETM1, LIN9, LMNB2, MAEA, MYH14, MYO18A, NBR1, NEK1, NELFA, PAPSS1, PGD, PHLDB3, PPL, PSMC3IP, RAB6B, RAD51B, RGS12, SEPTIN5, SH3TC1, SKI, SMIM14, SNX1, TACC3, TBC1D1, TBC1D14, TNIP2, TRAF2, ZNF326
Column: oyae028_suppl_supplementary_tables_s5.xlsx-FGFR3-PARTNER

Genes (39): AFF4, ANXA13, BABAM2, CCDC149, CLIP2, COG4, DMPK, FAM184B, GAB3, GULP1, JAKMIP1, JUND, LETM1, LIX1, LMNB2, MAEA, MPHOSPH9, NBR1, NELFA, NICOL1, NSD2, PARD3, PITPNM2, PLXNB3, PRX, RBM47, ROBO1, SMAD6, ST7L, STON2, SYNE2, TACC2, TACC3, TMEM247, TNIP2, TRAF1, TTYH3, UGDH, VCF1
Column: oyae028_suppl_supplementary_tables_s5.xlsx-FGFR3-PARTNER_1

Genes (88): AFAP1, ARGLU1, ARHGEF11, ARHGEF2, ATP1A4, BCAN, BCR, BLM, CCDC88C, CD160, CDYL, CGN, CHTOP, CLASP2, COL6A6, CTSS, DCST1, DSTYK, DUSP10, EFNA3, EML4, ERC1, ETV3, ETV6, F5, FAM117B, FGD3, FMO4, FOXB2, GON4L, HAPLN3, ILDR2, IRF2BP2, KIF21B, KIRREL1, LGR6, LMNA, LRRC49, LRRC71, MEF2D, METTL25B, MEX3A, MTA1, MTUS2, MYO9A, NDC80, NLGN1, NOS1AP, NUB1, NUP210L, PACSIN2, PAIP1, PBX1, PCSK5, PEAR1, PIP5K1A, PLEKHA6, POLR3GL, PPP6R3, PRDX1, PRKAR1A, PTPRC, RASAL2, RC3H1, RERE, RFX7, RHBG, RUNX1, RXFP4, SEL1L, SFPQ, SHANK2, SLC27A3, SMYD3, SQSTM1, SRGAP2, STX6, SYT11, TARDBP, TFG, TNRC6A, TPM1, TPM3, TPR, TRIM33, TRIP13, VEGFA, ZMYND8
Column: oyae028_suppl_supplementary_tables_s5.xlsx-NTRK-PARTNER

Genes (68): AGBL1, ALLC, AOPEP, ARHGEF11, ATP1A2, BANP, BCAN, BCR, BEND4, CADM3, CD247, CEMIP, CHURC1-FNTB, CLCNKB, COL5A1, CTSK, DDR2, DOT1L, DST, EML4, ETV6, F11R, FOXJ2, GKAP1, GPHN, HAUS6, HDGF, IFT140, IRF2BP2, KANK1, KLHL25, LMNA, MEF2D, MTM1, MYO5A, NACC2, NAV1, P3H1, PDE3B, PDE8A, PEAR1, PKIG, PLA2G4A, PLEKHA6, PREX1, PRPF31, PTPRG, RAB25, RABGAP1L, SEMA4A, SH2D2A, SLC4A10, SMAD3, SNRPE, SQSTM1, TENM4, TJAP1, TP53, TPCN2, TPM3, TPR, TTC23, VIM, WASF3, ZAP70, ZFAND5, ZMAT4, ZNF710
Column: oyae028_suppl_supplementary_tables_s5.xlsx-NTRK-PARTNER_1

Genes (89): ACP3, AGBL4, ANK3, ANKRD26, ARHGAP12, ARHGAP19, BMS1, CADPS2, CCDC186, CCDC6, CCDC88C, CCNY, CEP135, CEP43, CLIP1, CPEB3, CSGALNACT2, CTNNA3, CUX1, DCC, DIAPH3, DLG5, DSP, EEA1, ELMO1, EML4, ERC1, ETV6, EXOC6, FRMD4A, GOLGA5, GOLGB1, HOOK1, HOOK3, ITPRID2, KIAA1217, KIF13A, KIF5B, LCOR, LMNA, LRMDA, LSM14A, MAPK8, MBIP, MLPH, MSS51, MTUS1, MYH14, MYH9, NCOA4, NEBL, NHLRC2, NRP1, OGA, OLFM4, OSBPL1A, PARD3, PCM1, PIBF1, PPFIBP2, PRKAR1A, PRKG1, PRPF19, RAI14, RASAL2, RASGEF1A, RBM45, RBPMS, REEP3, RELCH, RRBP1, SAMD4A, SATB1, SLC12A2, SLC37A3, SNRNP70, SORBS1, SPECC1L, TAF3, TFG, TGM6, TNIP1, TNIP2, TPR, TRIM24, TRIM27, TRIM33, WDFY4, ZNF485
Column: oyae028_suppl_supplementary_tables_s5.xlsx-RET-PARTNER

Genes (47): ANKRD2, ATR, CCDC186, CCDC6, CSGALNACT2, CTNNA1, CTNNA3, DOCK1, EML4, EPB41L2, ERC1, ETV6, FLOT2, GEMIN5, GRID2, KCNMA1, KIAA1217, KIF13A, KIF5B, LRRC53, NCOA4, OPTN, P2RX3, PCDH15, PDCD10, PPP1R21, PRKG1, PRPF31, RASAL2, RELCH, RUFY1, RUFY2, RUFY3, SHROOM3, SLC12A2, SLC4A4, SSRP1, TACC1, TIMM23B, TMEM65, TNIP2, TRIM24, TRIM27, TRIM28, TRIM33, UXS1, ZMIZ1
Column: oyae028_suppl_supplementary_tables_s5.xlsx-RET-PARTNER_1

Genes (65): ACAT2, ANKS1B, ARHGAP18, ASCC3, CCDC30, CCDC6, CD74, CEP85L, CFTR, COL12A1, DCBLD1, ETS1, EYS, EZR, FBXL4, FIP1L1, FLNA, FYN, GOPC, GPRC6A, GRM1, IRF2BP2, JPH1, KDELR2, KIFC1, LAMA2, LMO7, LRIG3, MCM9, ME1, MYH9, MYO5C, NPM1, PHIP, PKD1L1, PLEKHG1, PTPRK, PWWP2A, RDX, RFX6, RWDD1, SDC4, SFT2D1, SLC12A2, SLC34A2, SLC35F1, SLC4A4, SNRNP70, SQSTM1, SUZ12, SYTL3, TFG, THEMIS, TMEM106B, TMEM87A, TP53INP1, TPD52L1, TPM1, TPM3, TRDN, TRIM26, TTC28, VGLL2, WNK1, ZCCHC8
Column: oyae028_suppl_supplementary_tables_s5.xlsx-ROS1-PARTNER

Genes (39): ATP11A, CACHD1, CCN2, CD74, CDON, CEP85L, CERT1, CFAP210, DCBLD1, EEF1G, EZR, FIG4, FN1, GOLGB1, GOPC, LDLR, LIN28B, MICOS10-NBL1, MYO5A, NFKB1, NKAIN2, NUS1, PPFIBP1, PWWP2A, RDX, RECQL, RNPC3, SDC4, SLC16A10, SLC34A2, SLC35F1, SQSTM1, STX7, TCOF1, TFG, THEMIS, TMEM181, TPM3, TRDN
Column: oyae028_suppl_supplementary_tables_s5.xlsx-ROS1-PARTNER_1

Paper: PMC11299949
